Source: Rummagene, which extracts columns of genes from supplementary tables. Genes are given as human symbols even where the study used another organism, and not in the table's order.

Genes (157): ABTB1, ADPGK, AKAP13, ANP32E, AP2B1, APBA2, APEX1, ARHGAP1, ARHGAP9, ARMC8, BAZ2A, BBS2, BNIP2, CABIN1, CALHM2, CARD8, CARS1, CASP8, CCL3, CCND3, CD2, CD8B2, CDK6, CFLAR, CISD1, CLEC2D, CLINT1, CLK1, CLK4, CLSTN1, CMC1, CREM, CTSC, DDHD2, DDX27, DUT, EIF2B1, EPB41, ERN1, EXOSC8, FAM107B, FAM133B, FRG1, FYB1, FYN, GALM, GATA3, GBP5, GGA1, GNLY, GOLGA8B, GPR171, GTF3C1, GZMB, HMGN3, HNRNPA3, HSPB1, ICAM2, IDI1, IFT25, IKZF3, IP6K2, IQGAP2, ISG20, ITGAE, JAML, KLRG1, KMT2C, LAG3, LDLRAP1, LONP2, LTB, MDFIC, MIA3, MITD1, NAA38, NCALD, NFAT5, NGLY1, NIPAL3, NKG7, NOC2L, NOSIP, NT5C, PDCD10, PHF3, PIK3R1, PLSCR1, POLR3E, PPP1R7, PPP2R5C, PPWD1, PRDM1, PREB, PRKAA1, PRPF38B, PTPRC, QTMAN, RAB11FIP1, RBL2, RGS19, RGS3, RNF149, RNPS1, RPS24, RUNX3, SAT1, SCML4, SECISBP2, SET, SF3B1, SGSH, SH3BP5, SHISA5, SIRPG, SMG1, SNRNP70, SNRPA1, SNX20, SPIDR, SPON2, SPSB3, SRPRA, SRSF10, SRSF2, ST6GAL1, STT3A, SUCLG2, SVIP, SYNE1, TBC1D15, THEMIS, THOC7, TNFAIP8, TNIP3, TRA2B, TRAPPC2L, TRMT2A, TSPAN32, TTC38, TXK, UBE2G1, UBE3A, ULK3, UXS1, VCF1, VMP1, WAC, WARS1, WASHC3, WNK1, WSB1, XBP1, YTHDC2, ZC3HAV1, ZEB2, ZFAND2B
Column: 41598_2021_84693_MOESM2_ESM.xlsx-CD8_T_clusters-Gene
Caption: to 11 T cell subsets including naïve T cells (C01_CD8.LEF1, C06_CD4.CCR7), effector T cells (C0**2**)  Supplementary Table 1

Genes (231): ABLIM1, ACTL6A, ADGRG1, ADPGK, ADSS2, AFF1, AKAP13, ANKRD10, ANP32E, APOBEC3F, ARHGAP15, ARHGAP9, ARHGEF3, ARID5B, ARSA, ASB2, ASXL2, ATF7IP, ATM, ATP5MC1, ATXN7, B3GAT3, BCL2L1, CABIN1, CAND1, CARD8, CASP3, CASP8, CCDC66, CCL5, CCND3, CDC26, CDC42SE1, CENPM, CFLAR, CHLSN, CIRBP, CLK1, CLK4, CMC1, CNST, CORO1B, CPSF6, CSGALNACT1, CTLA4, CTSC, CYTH1, DCP2, DEDD2, DNM1L, DOCK10, DYNC1I2, EFCAB14, EIF2A, EIF3J, EIF4E2, ELF1, ELK3, ELMO1, EMD, EPB41, EPC1, ERN1, ERP29, EXOC5, F5, FAM107B, FKBP3, FRG1, FUT8, FYB1, GBP3, GNL3, GNLY, GOLGA8A, GOLT1B, GPBP1, GRINA, HAPLN3, HAUS1, HMGN3, HNRNPUL1, HPS1, HSPB1, ICAM2, IFI35, IFT25, IKZF1, IKZF3, IL27RA, IL7R, IQGAP2, ISG20, ITPR1, JMJD1C, KDM2B, KHDRBS1, KIAA0040, KIF20B, KLRG1, LAIR1, LPIN2, LTB, LYAR, MAD1L1, MBNL1, MCM7, MECP2, MGAT4A, MPRIP, MRPL32, MRPS11, MSL3, NAA38, NABP1, NCALD, NEDD9, NELFCD, NFATC1, NINJ2, NKG7, NMT1, NOSIP, NPEPPS, NR3C1, NSD3, NSMCE1, NUDT16L1, NUP160, P2RY10, PARP12, PARP8, PATL2, PAXX, PCNP, PHPT1, PIAS1, PJA2, PLEK, PNKP, POLR3E, PPP4R3B, PRDM1, PRNP, PRPF38B, PSPC1, PTGER4, PTPN4, PTPRC, PWP1, PYM1, RABGAP1L, RALGDS, RANBP2, RASSF1, RBL2, RBMS1, RGL2, RHBDD2, RNF213, ROMO1, RPS24, RRN3, RSBN1, RSRC2, RTN4, SAT1, SF1, SF3B1, SGMS1, SH3BP5, SH3GLB1, SHISA5, SIRPG, SLAMF1, SLF2, SMARCA5, SNRNP70, SNRPA1, SNX20, SPATS2L, SPON2, SRSF2, ST6GAL1, STAM, STING1, STK38, SYF2, SYNE1, TANGO2, TANK, TAX1BP1, TBC1D4, TBC1D9B, TBK1, TCERG1, THOC3, TIAM1, TM2D3, TMED5, TMOD3, TNFAIP8, TNFRSF25, TNFRSF4, TNRC6B, TOR1AIP1, TOX4, TRAF1, TRAF3IP3, TRIM69, TTC13, TTC17, UBASH3A, UBC, UBE2G2, UGP2, USP10, USP34, VASP, VCF1, VMP1, WARS1, WASHC1, WDR45B, WDR6, WSB1, XAF1, XBP1, ZEB1, ZEB2, ZMYM5
Column: 41598_2021_84693_MOESM2_ESM.xlsx-CD4_T_clusters-Gene
Caption: to 11 T cell subsets including naïve T cells (C01_CD8.LEF1, C06_CD4.CCR7), effector T cells (C0**2**)  Supplementary Table 1

Genes (338): AAK1, ABCF1, ABLIM1, ABTB1, ACAA1, ACIN1, ADPGK, ADSS2, AFF1, AKAP13, ANAPC16, ANKRD10, ANP32E, APEX1, APOBEC3F, ARHGAP25, ARHGAP9, ARHGEF3, ARID5B, ARMC8, ARSA, ASB2, ATM, ATP2B1, ATP5MC1, B3GAT3, BAZ2A, BCL2L1, BNIP2, C21orf91, CABIN1, CALHM2, CARD8, CARS1, CASP8, CCDC22, CCDC66, CCL4L2, CCND3, CCSER2, CDC42SE1, CDK11B, CDK6, CEMIP2, CEP85L, CFLAR, CHD9, CHLSN, CHMP2B, CHORDC1, CHST12, CIRBP, CISD1, CLEC2D, CLK1, CLK4, CMC1, CMC2, CNOT7, CNTRL, CORO1B, CREM, CTLA4, CTSC, DCAF5, DCP2, DDB2, DDX1, DDX27, DENND4B, DHPS, DOCK10, DPM2, DUT, DYNC1I2, EFCAB14, EIF2A, EIF3J, EIF4E2, ELF1, ELMO1, EMD, ENY2, EPB41, EPC1, ERLEC1, ERN1, ERP29, EXOSC10, FAM107B, FAM133B, FBXO9, FBXW5, FLAD1, FRG1, FYB1, FYN, FYRD1, GATA3, GBP3, GBP5, GGA1, GIMAP6, GNLY, GNPTAB, GOLGA8A, GOLGA8B, GOLT1B, GTF3C1, GZMB, HAPLN3, HERC3, HMGN3, HNRNPA3, HSH2D, HSPB1, ICAM2, IDI1, IFI44, IFT25, IKBKB, IKZF1, IKZF3, IL27RA, IL7R, INO80D, IP6K2, IQGAP2, IRF7, ISCA1, ISG20, ITGAE, JMJD1C, KDM2A, KHDRBS1, KIAA0040, KLRG1, KMT2A, KPNB1, LAMTOR4, LARP7, LDLRAP1, LIMS1, LPIN2, LSM7, LST1, LTAP1, LTB, LYAR, MACROH2A1, MAD1L1, MAP2K2, MBD4, MBNL1, MBP, MCM7, MDFIC, MIER1, MPRIP, MRPS11, MRPS5, MSL3, NAA38, NABP1, NCALD, NCBP2, NEDD9, NELFCD, NFAT5, NFATC1, NIBAN1, NIPAL3, NKG7, NOSIP, NPRL2, NR3C1, NSD3, NSMCE4A, NT5C, NT5C3A, NUSAP1, OSBPL8, P2RY10, PARP8, PASK, PATL2, PCMTD1, PDE4D, PHC3, PHF3, PHPT1, PIEZO1, PJA2, PLEK, PLIN2, PLSCR1, PML, POLR2I, POLR3E, PPIE, PPP1R15A, PPP1R7, PPP2R5C, PPP4R3B, PPWD1, PRDM1, PRDM2, PRKCB, PRPF38B, PSPC1, PTPRC, PUM3, PWP1, QTMAN, RAB11FIP1, RABGAP1L, RASGRP1, RASSF1, RBL2, RBM33, RBMS1, REST, RGL2, RGS19, RHBDD2, RIN3, RIOK3, RNF166, RNF19A, RNPC3, RPS24, RPS6KB2, RRN3, RTN4, RUNX3, S1PR5, SAT1, SCML4, SEC24B, SECISBP2, SET, SF1, SF3B1, SGSH, SH2D2A, SH3BP5, SH3GLB1, SHISA5, SIGIRR, SIRPG, SKA2, SLAMF1, SLAMF6, SLF2, SMAP2, SNRNP70, SNRPA1, SNX20, SPG11, SPON2, SRP54, SRPRA, SRRT, SRSF10, SRSF2, ST3GAL1, ST6GAL1, ST8SIA4, STAMBP, STARD3NL, STING1, STK38, SVIP, SYNE1, SYNRG, TANGO2, TANK, TAX1BP1, TBC1D10C, TBC1D4, TCEA1, TCERG1, TERF1, THEMIS, THOC3, THYN1, TIAL1, TIGIT, TIMM8B, TLE5, TLN1, TNFAIP8, TNFRSF25, TNRC6B, TOX4, TRA2B, TRADD, TRAF1, TRIM69, TRIP11, TRIP12, TSPAN32, TTC17, TTC39C, TXK, UBA7, UBC, UBE2G1, UGP2, ULK3, USP1, USP10, USP9X, UXS1, VASP, VCF1, VMP1, VPS13C, WARS1, WAS, WASHC1, WASHC3, WDR45B, WDR6, WIPF1, WNK1, WSB1, XAF1, XBP1, XRN2, YIPF5, YWHAE, ZBTB38, ZC3H7A, ZC3HAV1, ZEB2, ZMYM5, ZNF276
Column: 41598_2021_84693_MOESM2_ESM.xlsx-CD4_vs_CD8_T_clusters-Gene
Caption: to 11 T cell subsets including naïve T cells (C01_CD8.LEF1, C06_CD4.CCR7), effector T cells (C0**2**)  Supplementary Table 1

Genes (75): ACTN1, ADAM19, ADTRP, AFF1, AHNAK, ANTXR2, ANXA1, ANXA2, APOBEC3C, BHLHE40, CA6, CAPG, CCDC141, CCR7, CD27, CD58, CD63, CDC42EP3, CHMP2A, CRIP1, CXCR3, CYB561, EID1, ERN1, FHIT, FOXP1, GATA3, GLIPR1, GLIPR2, GLUL, GNG2, HOPX, IL10RA, IL32, IL6ST, ITGB1, KLF6, LBH, LEF1, LGALS1, MYO1F, NEFL, NIBAN1, NOG, PARP8, PDK1, PIK3IP1, PLEKHG3, PLP2, PPIB, PRDM1, PTGER2, RAPGEF6, RORA, S100A10, S100A11, S100A4, S100A6, SEC61B, SELL, SH3BGRL3, SLAMF1, SNX22, STOM, SULT1B1, TIMP1, TMEM273, TMIGD2, TNFSF10, TRADD, TSHZ2, TTN, TXK, TXN, VIM
Column: 41598_2021_84693_MOESM1_ESM.xlsx-ARHGAP15-GeneName
Caption: reveal the heterogeneity of T cell clusters, we utilized DESJs to identify functional subpopulations. ARHGAP**1**  Supplementary Figure 1

Paper: PMC7935992
